Source: Rummagene, which extracts columns of genes from supplementary tables. Genes are given as human symbols even where the study used another organism, and not in the table's order.

Genes (26): TRIM24, TLR4, SAMSN1, TREX1, CITED2, IRGM, SENP3, STAT6, ZBTB10, SASH1, STING1, CGAS, TICAM1, DUSP11, PTGER4, DOCK8, SIRT1, APP, IFNAR1, TNF, IRF7, PNPT1, IFNB1, RNASEH2B, IRF9, STAT1
Column: biolopen-14-062296-s1.pdf-5-Unnamed_0

Paper: PMC12755066
